Paper: PMC3229226
Source: Rummagene, which extracts columns of genes from supplementary tables. Genes are given as human symbols even where the study used another organism, and not in the table's order.

Column: v1.xml-Table_2-Chemokine
Genes (7): CCL11 CCL17 CCL2 CCL3 CCL4 CCL5 CXCL8
